Paper: PMC8508832
Source: Rummagene, which extracts columns of genes from supplementary tables. Genes are given as human symbols even where the study used another organism, and not in the table's order.

Column: ijms-22-10564.nxml--Protein_Symbol
Caption: **Table 2**  List of matrisome proteins whose amount statistically significantly changed in old vs. adult gastrocnemius muscles. Quantification was performed by label-free mass spectrometryCategoryECM regulatorsA2APCATDCBGILEUAITIH2ITIH4KNG1PEDFPZPSPA3NECM glycoproteinsFIBBFIBGTSP4VMA5AProteoglycansLUMPRELPECM affiliated proteinsANXA5ANXA6ANX11HEMOU/T ExtractCollagenCO6A1CO6A2TGM2CILP1DERMFINCLAMA2LAMA5LAMB1LAMB2LAMC1NID1NID2POSTNTENAFMODMIMEPGS1LEG1GuHCl ExtractCollagens
Genes (33): MT-CYB, LAMA5, AMBP, ANXA4, HGFAC, LAMA3, ANXA6, LAMA2, ANXA3, HYAL2, ANXA7, ANXA11, FBN2, COMP, HRG, LUM, TYRP1, ASPN, INHBA, SERPINF2, FN1, CHADL, ANXA1, FBN1, CILP2, AGRN, LAMA4, FMOD, ANXA2, CPN2, ANXA5, SLC25A6, CILP

Column: ijms-22-10564.nxml--Protein_Symbol_1
Genes (35): ERVMER34-1, S100A6, MFAP4, GPC1, ITIH1, PRG2, ITIH2, NID1, MFAP2, PGS1, SULF2, VWA1, DCN, ITIH3, MFGE8, MMP17, PRELP, LAMC1, THBS4, LMAN1, THRB, ITIH4, LAMB2, KNG1, PZP, SLIT2, TGM2, MFAP5, SRPX, SERPINF1, C6orf58, NID2, POSTN, LAMB1, ITIH5

Column: ijms-22-10564.nxml--PBS_Extract
Genes (27): LAMA2, LUM, POSTN, NID2, SERPINF2, PRELP, NID1, C6orf58, LAMC1, FN1, LAMB1, LAMB2, ERVMER34-1, TGM2, ANXA5, LAMA5, ITIH2, PZP, SERPINF1, ANXA11, FMOD, THBS4, KNG1, ANXA6, ITIH4, CILP, PGS1
